Gene lists read by software from the paper's tables and supplementary files (Rummagene). Names were converted to human gene symbols, whatever the organism studied; row order is not kept.

Genes (17): ACSF2, BCHE, CADM1, CARD11, CHL1, CPS1, CTF1, HTR2B, IL12RB2, ISM1, ITPR2, MTUS1, PDE4B, PTGER4, ROBO1, ROPN1, TNFRSF19
Column: ijms-25-01796.nxml-Table_2-GENE

Paper: PMC10855534
